Paper: PMC8967711
Gene lists read by software from the paper's tables and supplementary files (Rummagene). Names were converted to human gene symbols, whatever the organism studied; row order is not kept.

Column: 41586_2022_4510_MOESM9_ESM.xlsx-Sheet1-Gene_Target
Caption: 4 °C with constant agitation. The paraformaldehyde was then replaced with fresh PBS (pH **7**)  Antibody information. Dilutions, manufacturers and lots of antibodies used in this study
Genes (10): SP8, FOXP4, MEIS2, TH, FOXP2, NR2F2, MKI67, SCGN, NKX2-1, PAX6
